Paper: PMC9012157
Gene lists read by software from the paper's tables and supplementary files (Rummagene). Names were converted to human gene symbols, whatever the organism studied; row order is not kept.

Column: 41435_2022_169_MOESM4_ESM.xlsx-Sheet1-Gene
Caption: and downstream pathways that upregulate pro-inflammatory cytokines and antiviral mechanisms, and help clear infection [**2**]  Supplementary List 2
Genes (51): CFB, RPL19, S100A8, CD4, CD244, XCL1, KLRB1, BATF3, NFKBIZ, ITGAM, C2, TGFBI, CCL13, ARHGDIB, CXCR2, S100A9, TNFRSF10C, FCGRT, PTPN22, NCF4, CCR2, TGFBR2, IFNA2, CD83, EDNRB, CD40, CD14, CSF3R, TNFRSF8, CD80, IKZF1, CD163, STAT5B, BST1, FCGR2A, TRAF1, PECAM1, LAMP3, STING1, LEF1, TNFAIP3, IFNAR2, IRF5, TNFRSF9, CD160, SMAD5, CR1, ETS1, CD27, GZMA, ITGA6

Column: 41435_2022_169_MOESM3_ESM.xlsx-Sheet1-Gene
Caption: only, we observed differential expression of 45 immune-related genes (Fig. 4b, c; Supplementary List **1**)  Supplementary List 1
Genes (43): LAMP3, IRAK4, CD160, LCK, S1PR1, NFKBIA, PECAM1, RPL19, XCL1, ARHGDIB, CCRL2, LILRB4, TNFAIP6, CFB, STING1, TGFBR2, KIR3DL1, SKI, ZEB1, CD4, SDHA, CD40, EDNRB, IL11RA, CXCL12, MAP4K2, MAP4K1, IKZF1, IDO1, MALT1, C3, CLEC6A, TNFRSF9, CR1, STAT5B, CD79B, ITGA6, IL16, TNFAIP3, TNFSF12, CCL18, CXCR3, CTSC
